Paper: PMC11076553
Gene lists read by software from the paper's tables and supplementary files (Rummagene). Names were converted to human gene symbols, whatever the organism studied; row order is not kept.

Column: 41598_2024_Article_60975.nxml-Table_1-Gene_name
Genes (20): ADH6 RABGAP1L ITGB7 ARID4B MYOCD CDH26 ANKRD22 ZNF560 ARPP21 LRRC34 PDE10A FRRS1L RERG PTGS2 EBF2 C11orf16 CBS ARK2C FAM240C ALDH3B1

Column: 41598_2024_Article_60975.nxml-Table_1-Gene_ID
Genes (21): PDE10A LOC102724428 CDH26 RABGAP1L ADH6 RERG MYOCD LRRC34 ZNF560 PTGS2 ARID4B ALDH3B1 CBS C11orf16 ARPP21 ITGB7 FRRS1L ARK2C EBF2 FAM240C ANKRD22

Column: 41598_2024_Article_60975.nxml-Table_2-Gene_name; 41598_2024_Article_60975.nxml-Table_2-Gene_ID
Genes (13): CLSPN PDE1C MYBPC1 HJURP LRP2 ALDH1A2 FBN3 MYH11 MYBL2 CBLN4 CENPF DYNLT5 CNN1

Column: 41598_2024_Article_60975.nxml-Table_3-Gene_name; 41598_2024_Article_60975.nxml-Table_3-Gene_ID
Genes (15): NNAT RRM2 MYH11 SPARCL1 F10 TICRR ALDH1A2 TMED6 PODN DTL KCNB1 COL9A1 AQP6 PI16 PGM5

Column: 41598_2024_60975_MOESM1_ESM.docx-1-Gene_name
Genes (10): ALKBH5 IGF2BP1 WTAP IGF2BP3 YTHDF1 IGF2BP2 YTHDF2 METTL14 FTO METTL3
